Paper: PMC11488854
Gene lists read by software from the paper's tables and supplementary files (Rummagene). Names were converted to human gene symbols, whatever the organism studied; row order is not kept.

Column: elife-94970.nxml-Appendix_1_table_11-Gene_symbol
Genes (5): CCDC170, PLEKHM1, SLC68A1, ESR1, FAM3C

Column: elife-94970.nxml-Appendix_1_table_12-Gene_Symbol; elife-94970.nxml-Appendix_1_table_13-Gene_Symbol
Genes (14): LIN7C, SUFU, SPPL2C, ARL17B, MAPT, STH, ESR1, ARHGAP27, ACTR1A, FAM3C, PLEKHM1, KANSL1, LGR4, CCDC170

Column: elife-94970.nxml-Author_response_table_1-IMAGEN
Genes (11): FAM3C, ARHGAP27, ARL17B, MAPT, STH, CCDC170, SPPL2C, PLEKHM1, SUFU, LGR4, LIN7C
